Paper: PMC11336287
Gene lists read by software from the paper's tables and supplementary files (Rummagene). Names were converted to human gene symbols, whatever the organism studied; row order is not kept.

Column: main.nxml-Table_2-Function
Genes (8): F10, F2, ATP5PF, F9, F7, F5, F3, F8
